Paper: PMC5058668
Gene lists read by software from the paper's tables and supplementary files (Rummagene). Names were converted to human gene symbols, whatever the organism studied; row order is not kept.

Column: oncotarget-07-30119.nxml--Variables
Caption: abundant in those tumors, we analyzed 396 TCGA breast cancer cases according to the PAM**5**  Comparison of immune-related gene expression and number of mutations according to the molecular subtype in the TCGA dataESR1ERBB2CD3DCD3ECD3GCD8BHLA-AHLA-BHLA-CMX1IFNAR1IFNAR2IFNGR1IFNGR2Total number of insertions and deletionsnumber of frameshift deletionnumber of frameshift insertionnumber of in-frame deletionnumber of in-frame insertionTotal number of point mutationsnumber of missense mutationnumber of nonsense mutationnumber of nonstop mutationnumber of RNA mutationnumber of silent mutationnumber of splice site mutationTotal number of mutations
Genes (14): HLA-B, CD3G, MX1, IFNGR2, ERBB2, CD3E, IFNGR1, CD3D, IFNAR2, CD8B, HLA-A, ESR1, HLA-C, IFNAR1
